Gene lists read by software from the paper's tables and supplementary files (Rummagene). Names were converted to human gene symbols, whatever the organism studied; row order is not kept.

Genes (404): HSPH1 ATP5PO CPNE3 YARS1 PRDX3 ALYREF ALDOA DSG1 RPS14 RPL27A HSD17B10 VCL ANXA3 G6PD PDIA3 RPL27 PLEC ACTR3 PDXK GDI2 PTGES3 TARS1 PGK1 AARS1 XRCC6 VDAC2 SLC7A5 HNRNPD ARF4 PDIA6 MYH9 NQO1 RPN1 MDH1 YWHAH KPNB1 MYH10 S100A8 ATIC STRAP NACA ACTR2 SUB1 ECHS1 MYO1B RPL17 RPL12 NCEH1 CAPG RPS11 RPL24 HNRNPK NNMT PYGB NPM1 NUCLEOLIN RPS27 JUP SFN PRDX1 SLC25A1 RPS2 TAF15 AHNAK KHSRP TMOD3 FLNB CTSB MAP4 PTMA FHL2 BCAR3 PDCD6IP RPS3 GLS MIF CYC1 UQCRC1 HNRNPM ACTG1 DUT TPM4 RCC2 ACTN4 PABPC1 SEC23A ACLY S100A9 EGFR ERP29 SERBP1 DDOST P4HB PHB1 MAPK1 PFN1 APEX1 BSG GART PSMA6 ENO2 TPD52L2 RAN HPRT1 WDR1 CLTC MAT2A PPIF HYOU1 COPB2 ENO1 CLIC1 SEC22B EEF2 CTPS1 RPL18A STMN1 TUBA1B EHD1 PYGL TUBB4B SERPINH1 PHGDH ANXA6 SQOR SLC3A2 CHORDC1 CSTB GRN RPS18 FLII TPI1 SET DCD PSME2 PRDX4 SSB UBE2L3 PSMB1 SRSF1 ITGB1 RPS20 CAPZA2 TUBB6 PARK7 BLVRB RPN2 HSPA9 PNP CCT7 VDAC1 HSP90AA1 PAICS CCT2 PCMT1 APRT AKR1B1 AHCY RAB5C CANX FHL3 BCAR1 EIF2S1 HSPE1 ACADVL RPS16 DSP ACOT7 MDH2 PRDX6 NAMPT RPL3 CYRIB DYNC1H1 YWHAB HSPA4 YWHAE CCT4 PPIB RBM3 S100A10 KRT2 FTH1 FN1 XRCC5 PLIN3 ARPC1B TPM1 TUBB3 TRIP13 MTHFD1 PHB2 SFPQ APEH CTTN TXNRD1 CAP1 GOT2 EIF6 LYZ DDX17 LRRC59 RPL15 CAPNS1 S100A6 PSMA3 SND1 RAB7A UBE2N TCP1 CAPZA1 DSTN VIM RPL8 MYOF ANXA7 DARS1 PA2G4 EEF1G DNAJB6 PSMD2 LDHB CDCP1 CAPZB YWHAZ MSN ATP5F1B TXNDC17 STIP1 PADI2 ACAT2 GAPDH PPA1 RPS15A LGALS1 PFAS TLN1 SHMT2 CYCS FSCN1 DNM1L GPI LRPPRC TRIM28 ITGA3 IMPDH2 HNRNPF PGD PCNA CBR1 PSMB5 LASP1 FLNA RACK1 CCT8 RPL7A TWF2 IMMT HSPA1A PXN RPS25 YWHAG UAP1 EIF4G1 VAPA CLIC4 UBA1 SOD2 SOD1 CALR RPL10 BCAP31 GIT1 VCP EZR GANAB COTL1 AKR1A1 CFL1 ARPC2 MAPRE1 LDHA RARS1 KRT18 RPL10A ATP5F1C RPL9 RPL23A PTK2 SBSN GRPEL1 HNRNPA2B1 RPL13A ANXA4 PSMA5 PSMB6 TUBB TGM2 FDPS CD59 ITGAV PCBP1 LMNA RPL5 RPL38 RPL13 ACTN1 H4C1 TXN BASP1 TKT CACYBP FASN ARHGDIA GNG12 PRMT1 RPS8 PSMA4 ANXA11 DPYSL2 TBCA COPA CRYZ PARP1 NPEPPS MTPN FUBP1 PSME1 MVP PPIA HNRNPU RAB14 IQGAP1 PRDX5 TAGLN2 CCT3 RPLP2 GSTO1 LMNB1 RPS3A EMD CSRP1 ANXA1 ACAA2 NSFL1C VPS35 ESYT1 SLC25A5 ATP1A1 RPL4 FABP5 PPP1CA PDIA4 DDX5 PPP2R1A RPS13 CSE1L SVIL PGAM1 CDK1 USP5 RPS19 PEBP1 HADHA DSC1 HMGB2 MANF ZYX PTBP1 GSTP1 TWF1 S100A11 CD44 RPS28 DHCR7 HSPD1 PLS3 CCT5 RTN4 FKBP4 KRT17 HSPA5 RPL14 PFKP ANXA5 KIF5B MYL6 DYNC1I2 HSP90B1 LRRFIP2 HSPA8 EIF4A1 CAST ATP5F1A RPS12 GLOD4 UQCRC2 CAT COX4I1 RNH1 ETF1 HSD17B4 YBX1 TUFM
Column: srep31811-s2.xls-Sheet1-Unnamed_2
Caption: Supplementary Table S2

Genes (96): GOLGA4 ALAS1 ZNF710 PLEKHD1 SPESP1 NXPE2 MCF2 NKRF UACA BIN1 KDM5D HNRNPK TDRD9 PXN ZBTB11 SLC16A9 SOS2 ZDHHC2 OR5L2 CDH5 ARHGEF33 NOSIP RHBDF1 AKAP7 THUMPD1 SLITRK3 ZNF136 IHH DDX20 MAPK1 FECH GRM3 BCAR1 TANC2 LRRC34 FURIN LRP11 HPSE KIF15 KCTD19 GRAMD1B ADRA2B YEATS2 EGFR MAGEB10 IGSF10 RIN1 ZNF124 PRP4K DENND4A SMG5 ZMYND8 SERPINB7 RABGEF1 PPM1E GOLGB1 SPATA2 NOL11 PLA2G4C SAXO4 PTK2 GBA3 GJB4 AGAP1 VPS28 HRH1 BCAP29 CARD8 SAP18 CAPN7 RAB3IP LRRC47 SERINC3 NDUFV1 PLEKHJ1 PCID2 DDX17 TMEM218 ZNF253 DST MAP3K15 PTPRT KBTBD13 MROH1 ABCD1 VPS13A BLM MTM1 TCF7L1 SETDB1 LNPEP CSPP1 SRP72 ALDH6A1 DNAJB5 RPS9
Column: srep31811-s4.xls-Sheet1-Unnamed_2
Caption: Supplementary Table S4

Genes (1266): ENO2 PICALM CAD DDB1 STAT3 PPP2R1A PRMT1 NPC1 NHS FUBP1 CYRIB CCDC124 QPRT PSMC5 RPL23 SERPINB6 DDX19A CRYZ WDR82 ATP5F1B G3BP1 TOMM40 TPD52L2 XRCC6 NUDT1 COPB2 ERH COX20 BSG EEF1A2 PSMB3 AKR1A1 HSPA4 EIF3H PCNA AARS1 ELOB WBP2 RAB14 MCCC2 HMGB2 SBDS VPS29 SFXN1 PPP1CB CTPS1 RPL23A PYCR1 RPS15A RGS10 RPS11 EIF3L PPA2 DSG1 MSH2 TPP1 COX7A2L EIF3K RPL28 GSTO1 S100A14 SMC2 RPL17 CSDE1 PSMD5 DHX15 CALR FHL1 TIGAR JUP PAFAH1B1 MAP4 PSMA3 SACM1L AP1S1 SOD2 CA2 MSN SNRPA DNAJC9 RACK1 PSMB8 NAMPT PSMD13 AHNAK2 HMGCL WARS1 MYO1D ALDH1A3 TPD52 DYNLT3 ALDH7A1 SLC25A5 SVIL TUFM GPX4 RPS9 NAE1 TBXAS1 GPI SRSF10 CD63 SRRT DLST BPNT1 TBCA CSRP1 KTN1 SAMHD1 SEC61A1 CPT1A ANXA11 RPL34 ARPC2 RAB5C SERPINH1 SEC22B TRAP1 HARS1 NIT2 FTH1 MAGT1 CAVIN1 COTL1 CD151 DMD MDH1 AHSA1 EGFR KIF5A PDIA4 SNX1 TOP2B ACTN4 ALDOC LRPPRC CNN2 TGM2 RPL9 EIF4H NUCLEOLIN PRKDC LMAN1 HSPB1 TMA7 DPYSL2 NAPRT PGAM1 UQCRB PIGR VPS13C NT5E PDLIM7 PEA15 PMM2 GGCT S100A11 NSUN2 CHMP1A LARS1 SLC9A1 TMX3 CAV1 SQSTM1 HADHA SMARCE1 DCD RAB3D RCN1 ARID2 TOMM34 TAX1BP3 PITPNA GRB2 TFRC CAPG DCAF11 MCM5 RPS19 CBFB RHOG PFDN2 GNB1 CAP1 HSD17B12 GOLGA4 GLB1 ABCF1 EHD1 PRMT5 NPM1 PSMA1 CFL2 SSR4 P4HB ACAT1 NAXE RPL36 TMED9 PGRMC1 ANXA6 CHMP4A MYL6B UQCRQ HNRNPF VDAC1 RPS6 HBA1 CSNK2A2 NNMT LRRFIP2 PSMC2 RPS27 LYPLA1 SND1 BUB3 SUCLG2 CLIC1 RPL31 IL6 PLAA VBP1 CAPNS1 OTUB1 CD2AP PDIA6 GBE1 WNK1 HIGD1A EEF2 RPS3 RPS13 ECE1 EIF3D ACTN1 MRPS18B AASDHPPT PPME1 SDHB SF3B2 CDK1 S100A2 DPM3 LBR FGG ANXA4 OXCT1 TUBB3 SHMT1 IARS1 CYP51A1 ADSS2 YBX1 GSTP1 TGFB1I1 BASP1 HM13 RDH11 EZR FKBP4 ZYX ADAM10 DIABLO ATP6V1E1 NLN ESYT1 RPL12 RPS7 GOLPH3 HNRNPU COX17 BLM APEX1 SUB1 PGD TKT OLA1 ECHS1 CFL1 FSCN1 TUBB6 TUBA1B CBR1 MRPL1 CAND1 MYDGF MVD EMD RPL24 MANF UBQLN2 RAB5B RANBP1 TRIM25 PRDX5 ARPC3 CAPRIN1 CORO1A DSC1 DARS1 PPP6C DSP UAP1 GLOD4 PCBD1 PSMD1 ABHD14B COMT FDPS ALYREF ZG16B LIMA1 AK4 MRPL14 ARHGAP12 MYOF RAB7A ACSL3 DDAH1 NIPSNAP1 TPM4 CNDP2 OXSR1 FTL GNAI3 S100A8 DHCR24 DLD SUCLG1 MRPL12 PPIA ADSL PHB2 CAPZB CCT8 ERO1A BLMH ILF2 ACSL1 LGALS3 RPL4 RSU1 PPP1CC DTYMK KRT18 CCDC25 SCAMP3 SPTBN1 CDC42 EDF1 DSC3 RPS14 CBS ADISSP YARS1 SRP9 ISYNA1 SRP72 EEF1B2 RPL13A RPS18 PSMA4 ITPA MSMO1 IPO7 PDHA1 EEF1G LTF COPE CLINT1 CARS1 HNRNPK GDI2 DFFA RPL8 AIMP2 RPL21 RPS8 TALDO1 YWHAB PA2G4 TUBA4A DNAJC13 FN3KRP COPZ1 ALDH4A1 EXOSC4 EIF3I SLC25A11 ARPC5 TFAM SYNGR2 BCAP31 AP1M1 GIT1 MPRIP FAM50A SET TSFM B2M GRHPR EML4 ARPC5L ACYP1 AKR1B1 SYNCRIP CD9 ATIC VPS35 SNW1 ITGAV STT3A PTMS API5 COX7A2 MT1H PFAS ACTBL2 GIT2 SERPINB12 TCP1 WDR77 GFPT1 IPO5 CROCC GSS ITGB3 CORO1C APMAP COPA VARS1 MEMO1 NIBAN1 VIM SFXN3 PRDX2 PARVA SCD PSAT1 CRIP1 ARPC1B CNN3 NAPG ANXA7 PAFAH1B3 ANP32B CLDN1 BLVRA HSPA5 PSMC1 SRM TXNDC5 TRMT112 PSMD3 TMED10 EIF2S2 MAPRE1 IDE PGAM5 LMNB2 GNS RPL35A MPO COX4I1 MCM2 DBNL CTTN GANAB ERP44 PGRMC2 CXorf65 TRIM28 SRSF3 DBI FKBP1A RBM8A TXN CORO1B VPS4B SRP68 KPRP HSPH1 TXNL1 TUBB EPRS1 EIF3M PITPNB ALDH3A2 TWF2 EWSR1 OCIAD2 RPL32 SRPRB ACSL4 CACYBP PRKAA1 TRAPPC3 NIBAN2 KHSRP FN1 CHORDC1 LSS ACTG1 HNRNPL HSPE1 PRDX6 PDIA3 DDX17 GBP1 LAMP2 SNX6 ALDH9A1 SQOR MYO1C PTRH2 ANXA1 PTMA IMMT PSMC3 MTHFD1 CAT HMGCS1 GOT1 AKR7A2 CASP3 ETFA RAPGEF1 PRXL2A NPC2 RNH1 ARG1 XPO1 S100A13 MBOAT7 FARSB NAA10 MAT2B MYLK DDX19B IQGAP1 MTPN STAU1 SHC1 SARNP LIMS1 PSMC4 CALD1 PSMD8 ARHGAP29 CCT5 LRRC59 PYGB PAFAH1B2 PADI2 NSFL1C SEC23A FLNB MDH2 BAX CSTB NOSIP HPRT1 ITGB6 ITGA3 EIF3F NAP1L1 EXOSC3 NCAPG RPL6 LAMP1 RIN2 MKI67 HRH4 DAD1 CAPN1 FAM162A GORASP2 CCS LDHB SLC2A1 PRDX1 TPI1 SNRPB2 DCBLD2 ATP5PB PDLIM1 ADAR TMSB4X RARS1 DCXR RPL27 TMEM109 CSE1L C1QBP HSPA9 SSRP1 MYG1 UBTF FDXR NUDCD2 PRPF19 HSD17B10 ATP6V1A EIF3A NUTF2 PLEKHD1 CHMP4B RPL38 CYB5R3 GSR ARFGAP1 M6PR GOT2 TF HSPA1A NCCRP1 CMYA5 SLC25A3 AK1 GFUS DPP3 THRAP3 EIF4A2 TPT1 FLNA PTPN11 SH3BGRL3 ECH1 PFN2 PEPD PEBP1 CPSF6 PPIB STMN2 SRSF1 SNRPD3 DDX5 PGK1 NAPA ABRACL CLTC LTA4H ARF4 HAGH HSP90B1 GATD3 MCM4 DYNC1LI1 AIFM1 LDHA SLIRP TPM3 RBM12 TOR1AIP1 DLAT CRK NSDHL RPL30 PSMG2 TMOD1 TFG PDCD6 DYNC1I2 EIF2A ACADVL HSPD1 UBE2K IMPDH2 CHCHD3 CDV3 CD44 NANS NAP1L4 PPP1CA SRP14 ARHGAP1 ANP32A ALDH18A1 TBCB DUT H4C1 IDH3A ELOC MYH10 SSR1 YWHAE MGST3 PSMC6 AHCY LRRC47 CSRP2 UBE2L3 ACO2 ATP5MG RPS3A MYH9 PRDX3 RFC4 ACP1 PSMG1 NARS1 HYOU1 GALK1 UBE2N HADHB BTF3L4 RTCB KRT17 EFTUD2 ETF1 DSTN PABPC4 PHGDH NMT1 RPL19 SRI EEF1D TLN1 TMX1 EFHD2 PSMB2 NAGK COPB1 ACSS2 ISOC1 FKBP2 POLDIP2 TXNDC17 CENPE PRKCSH COL9A2 SFPQ GNG12 CCT2 DERL1 MTCH2 RPL10 GLG1 SBSN GNPDA1 SMC4 LIN7C PTGES3 YWHAQ NSF HUWE1 NME1 SERPINB3 KRT2 GLO1 RCC2 MAT2A CSNK2A1 OSBP TMPO RPL5 TUBB4A YWHAZ FHL2 CCT4 VPS26A SETDB1 AHNAK HADH GSTK1 ATP5F1A GART CPNE1 IDH1 EIF5B MUC16 S100A16 SPR HIBCH MYO18B MCM7 SRSF7 RPL37A TXNRD1 SPAG7 ABHD10 SNX3 LRPAP1 NIT1 NNT PRPF40A DNAJC5 NQO1 PSMD7 NDUFS1 SCRN1 PSME3 PDCD6IP EIF4E DNAJA2 PARP1 TCEA1 KIAA2012 HP1BP3 LAP3 CDSN PSMD2 PARK7 CANX RAB1A RUVBL1 UQCRC2 SNRPD2 RPS15 ALDH1B1 LMNA CNPY2 DDX6 PSMD6 ERCC6L RPS23 TAF15 SLC7A5 PAICS PFKP PSMD11 ADRM1 ADPRS SCP2 PABPC1 CKB SHPK PDAP1 MVP STMN1 CTSB RPL13 RPL35 SFN UBXN4 DDOST CDCP1 SNRPA1 PSMB4 RPS21 ARCN1 PLS3 HMGN2 S100A10 VAMP3 ATP2A2 PSAP PYGL PSMD12 TUBB8 RPL3 RPRD1B SF3A3 TATDN1 GMPS RPS16 TNFSF13B UGP2 ATP5PO TRIP13 CTSA STX4 CYB5B H1-5 FLII CCT6A YKT6 ATP1A1 EIF6 ENO1 AP2M1 RPL18 STAT1 ARF5 PUF60 PTBP1 PSMA2 PFKL SMTN CAPZA1 HSD17B11 ANP32E GRPEL1 FAM149A RBM25 NDUFA5 PTGR1 VCL RAB1B EIF4A1 SNX9 PRAF2 G6PD FH HAUS6 RPN2 ARPC1A TMOD3 IMPA1 HMGA1 ARHGDIB STOM MARCKSL1 RECQL ERP29 PXN HMGB3 CD59 SEMG1 MCM3 RPS24 FKBP10 BCCIP PSME2 PSMD9 YBX3 DHX9 ESD HNRNPDL ACAT2 RPN1 NONO ACOT9 HNRNPA2B1 RIN1 SOD1 C3 DECR1 CHLSN RUVBL2 BCAR1 RPS2 CUL2 SF1 ACTR2 SUMO1 MARCKS RPA1 KPNA2 RBM3 FASN SEC11A RPL7 PHB1 ILF3 PRAG1 PSMD4 DNM1L CALU SKP1 SAE1 RAB5A FKBP3 VAPA CAPN2 KHDRBS1 DHRS7 VAT1 VKORC1 ARHGEF7 SUGT1 ABCA10 YWHAG ARHGDIA PTPN12 ETHE1 DCPS POLR2H INF2 HGS TIMM13 IDI1 HSPA8 SYPL1 SH3BGRL RPL7A RPA3 LGALS1 DRG1 EIF4B PFKM MCM6 ETFB PCMT1 PDE4DIP ADH5 REEP5 KIF14 KATNAL2 MYO6 SDHA GDI1 RAB21 FABP5 CAPZA2 EIF4G1 RDX FHL3 TRIM21 PKP1 SDCBP VDAC3 TIMM50 RPL27A NUDCD1 MTCL2 STRAP HDGF EIF2S1 HNRNPM ANXA3 MYL9 PDXK MTAP PCBP1 UBR4 MCTS1 VASP LASP1 GRN PAIP1 AP1G1 HEXB HSP90AA1 CS TAGLN2 CRKL NUDT21 ZNF185 MAPK1 PSME1 ACAA2 S100A9 SERBP1 NCEH1 BPIFB1 ABCE1 ME2 PSPC1 KRT6B PMPCA APRT QDPR TUBB4B TOMM22 MAPK14 TPM1 EIF5 SSB XRN2 FAF2 EIF2B2 CTNND1 HINT1 CDC37 UBA1 RPL22 WDR1 DNAJB11 HNRNPAB PHF6 TSN SUPT16H HSD17B4 RTRAF YWHAH RPL18A SPEF2 DBN1 NACA RPLP2 MECR PCBP2 LYPLA2 EIF3E ATP5F1C NHERF1 SLC25A6 GAPDH MYO1B EPB41L2 KIF5B PFDN1 ATP1B3 PNP RCC1 BKGD RAB8A RPS5 LARP1 PDCD5 KARS1 CYC1 NUDT5 RAN RPS28 DNAJB6 SRSF2 CBX3 DNAJC8 TARS1 BLVRB SSBP1 VAPB AZGP1 TARDBP SLC25A1 CAST PDLIM5 RPL11 CYCS ZNF207 AIMP1 PTGES2 CTSZ DDX1 AKAP12 CMBL PLEC RANGAP1 NUDC MUC5B KPNB1 MYL6 TNK2 BCAR3 PCNP FEN1 PMPCB APEH PDHB HK1 HEBP1 CNBP MTHFD1L VCP FUS MLEC SORD DMBT1 OSTC PSMB7 DEK MAPK3 NCKAP1 HEATR5B LDB2 STIP1 MATR3 UFM1 DNAJA1 PSMD14 NASP MIF PIN1 PFDN5 ITGB1 CPNE3 SSR3 ATP6V1B2 CLIC4 POGZ CCT7 RAD23B DHCR7 ANKFY1 VDAC2 PCYOX1 ELAVL1 EIF3B CPSF7 COX6C PPA1 EIF4A3 HNRNPH3 AIP NTMT1 ERAP1 AK2 ACTB PIN4 RPL29 HNRNPD HNRNPUL1 SPCS2 PSMA5 UBE2I FAU GLS LYZ PLPBP SRA1 SNX12 UGGT1 RAB34 ACTR3 CTSD RPL15 WWC2 TWF1 MYH14 GNPNAT1 PSPH USP5 LCN2 PTK2 ACLY BID XRCC5 PPIF RPS25 GLRX3 SPTAN1 SLC3A2 DPYSL3 PRDX4 ACOT7 DTD1 ANXA5 RPL14 BTF3 COPG1 RPS12 USP14 ALDOA RAI14 S100A6 NPEPPS RBM14 PLIN3 DYNC1H1 UQCRC1 PSMB5 STX7 STOML2 CXorf38 MAGED2 PSMB6 RPS20 NUP155 CTBP1 ATL3 KCNAB2 SHMT2 LIMD1 PSMA6 NMI RTN4 PFN1 SYNE1 CCT3 UBA2 TGM3 GALE LMNB1 PGM1 RTN3 CBY2 PSMB1 METAP2 UBA6 LETM1 SERPINB8 UBE2M RPL10A SEC13
Column: srep31811-s1.xls-Sheet1-Unnamed_2
Caption: Supplementary Table S1

Paper: PMC4995472
